Source: Rummagene, which extracts columns of genes from supplementary tables. Genes are given as human symbols even where the study used another organism, and not in the table's order.

Genes (1744): A2M, ABCA1, ABHD2, ABHD5, ABLIM1, ACOT7, ACP5, ACSL1, ACTA2, ACTB, ADA2, ADAM19, ADAM8, ADAMDEC1, ADAMTS16, ADAP2, ADCY1, ADCY2, ADCYAP1, ADGRE2, ADGRG1, ADGRL4, ADGRV1, ADM, ADORA3, AEBP1, AFAP1L1, AGT, AHNAK2, AHR, AIF1, AKAP12, AKAP6, AKIRIN2, AKR1B1, ALDH7A1, ALOX5, ALOX5AP, AMER2, AMPD3, ANGPT1, ANGPT2, ANGPTL4, ANK2, ANK3, ANKH, ANKRD11, ANKRD26, ANKRD50, ANLN, ANP32E, ANPEP, ANXA1, ANXA5, AOAH, AP4M1, APBB1IP, APBB2, APC, APIP, APLN, APLP1, APOBR, APOC1, APOC2, APOE, AQP4, AQP9, AREG, ARFGEF3, ARHGAP11A, ARHGAP18, ARHGAP26, ARHGAP29, ARHGAP30, ARHGAP45, ARHGAP9, ARHGDIB, ARK2C, ARL4A, ARL4C, ARL6IP1, ARPC1B, ARPC5L, ASCC3, ASCL1, ASGR2, ASPHD1, ASPM, ATAD2, ATAD5, ATCAY, ATF3, ATF5, ATL2, ATOX1, ATP1A1, ATP1A2, ATP1A3, ATP1B1, ATP1B2, ATP2A3, ATP2B1, ATP5MC3, ATP8A1, ATP8B4, AURKA, AVPI1, B3GALNT2, B3GNT5, BAALC, BACE2, BAIAP2, BARD1, BASP1, BAX, BAZ1A, BCAT1, BCL11A, BCL11B, BCL2A1, BCL2L11, BCL3, BCL7A, BEST4, BEX1, BEX2, BEX3, BGN, BHLHE40, BHLHE41, BICC1, BID, BIN2, BIRC3, BIRC5, BLVRA, BNC2, BNIP3, BOC, BRD3, BRSK2, BST1, BST2, BTBD3, BTF3, BTG1, BTG2, BUB1, BUB3, C11orf87, C11orf96, C12orf75, C1QA, C1QB, C1QC, C1QL1, C1QTNF3, C1QTNF4, C1R, C1S, C1orf162, C1orf21, C2, C21orf58, C3, C3AR1, C3orf70, C5AR1, C5AR2, CA12, CA9, CACNA1A, CACNA2D1, CACNB4, CACYBP, CADM1, CADM3, CADPS, CALD1, CALHM6, CALM1, CALM2, CALR, CAMK2N1, CAMK4, CAPG, CARD16, CARD19, CASP1, CASP4, CASP8AP2, CATSPER1, CAV1, CAVIN1, CBX1, CBX4, CCDC112, CCDC141, CCDC167, CCDC28B, CCDC34, CCDC69, CCDC80, CCL18, CCL2, CCL20, CCL3, CCL3L1, CCL4, CCL4L2, CCL5, CCL7, CCN2, CCNA2, CCNB1, CCNB1IP1, CCNB2, CCND1, CCR1, CCS, CD109, CD14, CD163, CD2, CD226, CD24, CD247, CD300A, CD300C, CD300E, CD300LF, CD34, CD36, CD37, CD3D, CD3E, CD3G, CD4, CD44, CD48, CD52, CD53, CD55, CD58, CD63, CD68, CD69, CD7, CD74, CD79A, CD79B, CD82, CD83, CD84, CD86, CD8B, CD9, CD93, CD96, CDA, CDC25B, CDC42EP3, CDCA2, CDCA3, CDCP1, CDH11, CDH15, CDH6, CDK1, CDK5RAP2, CDKN1A, CDKN1C, CDKN2D, CDKN3, CDR2, CEBPB, CEBPD, CEBPG, CELF3, CELF4, CELF5, CEMIP2, CENPA, CENPE, CENPF, CENPH, CENPK, CENPL, CENPM, CENPU, CENPV, CENPW, CEP135, CEP170, CEP19, CEP55, CEP70, CERS6, CFD, CFH, CFI, CFP, CHD5, CHEK1, CHGA, CHGB, CHI3L1, CHL1, CHMP1B, CHN1, CHPF, CHST1, CIITA, CIP2A, CIRBP, CITED1, CITED2, CKAP2, CKAP2L, CKAP5, CKB, CKLF, CKS1B, CKS2, CLDN11, CLEC11A, CLEC2B, CLEC4E, CLEC5A, CLEC7A, CLSPN, CLSTN2, CLU, CLVS2, CMKLR1, CNIH2, CNIH4, CNKSR3, CNN2, CNTN1, CNTN2, CNTN4, CNTNAP2, CNTRL, COL11A1, COL12A1, COL14A1, COL15A1, COL1A1, COL1A2, COL25A1, COL3A1, COL4A1, COL4A2, COL5A1, COL5A2, COL5A3, COL6A1, COL6A2, COL6A3, COL8A1, COL8A2, COLEC12, COLGALT2, COPRS, CORO1A, COTL1, COXFA4, COXFA4L2, COXFA4L3, CPAP, CPE, CPLX2, CPM, CPNE8, CR1, CRABP1, CRABP2, CRADD, CRH, CRIP1, CRIP2, CRLF1, CRMP1, CRYAB, CRYBG1, CRYBG3, CSF1R, CSF2RA, CSF2RB, CSF3R, CSKMT, CSNK1E, CSRNP1, CSRP1, CST7, CSTA, CSTB, CTHRC1, CTNNA2, CTNND2, CTSB, CTSC, CTSD, CTSH, CTSL, CTSS, CTSW, CTSZ, CTXN1, CXCL1, CXCL16, CXCL2, CXCL3, CXCL5, CXCL8, CXCR4, CXXC5, CYBA, CYBB, CYFIP2, CYP1B1, CYP46A1, CYTIP, CYTL1, DAB2, DACH1, DBI, DBN1, DCBLD2, DCC, DCLK1, DCX, DCXR, DDB2, DDIT3, DDIT4L, DDR2, DDX60L, DEK, DEPDC1, DEPP1, DGKG, DGKH, DHFR, DHRS3, DIXDC1, DKK3, DLGAP5, DNAJB1, DNAJC1, DNAJC17, DNAJC9, DNER, DOCK2, DOCK4, DOCK8, DOK2, DOK5, DOP1B, DPP6, DPYSL3, DPYSL5, DRAM1, DSC2, DSE, DSEL, DST, DTL, DTYMK, DUSP1, DUSP2, DUSP26, DUSP6, DUSP8, DUT, DYNLT1, ECE1, ECSCR, ECT2, EEA1, EEF1A1, EEF1A2, EEF2, EFHD1, EFNB2, EFR3B, EGFL7, EGLN3, EGR2, EIF4A3, EIF4EBP1, ELAVL2, ELAVL3, ELAVL4, ELN, EMB, EMILIN1, EMILIN2, ENAH, ENG, ENO1, ENO2, ENPP1, EPAS1, EPB41L3, EPHA3, EPHA4, EPHA5, EPN2, EPRS1, EPSTI1, ERBB4, EREG, ERRFI1, ESAM, ESCO2, ESRRG, ETS1, ETS2, EVI2A, EVI2B, EZR, F2R, FABP5, FABP7, FADS1, FAM107A, FAM107B, FAM111A, FAM111B, FAM162A, FAM171B, FAM181B, FAM184B, FAM20A, FAM20C, FAM227A, FAM241A, FAM43A, FAM89A, FANCI, FAT1, FAT3, FBL, FBLN1, FBN1, FBP1, FBXO2, FBXO22, FBXO5, FCAR, FCER1G, FCGR1A, FCGR2A, FCGR2B, FCGR3A, FCGRT, FCN1, FDFT1, FDPS, FERMT3, FEZ1, FGFR1, FGFRL1, FGL2, FGR, FIBCD1, FILIP1L, FJX1, FKBP3, FLI1, FLRT2, FMN1, FMNL1, FMNL3, FN1, FOS, FOSB, FOSL2, FOXM1, FPR1, FPR3, FRAS1, FRMD6, FRRS1L, FRYL, FRZB, FST, FTH1, FTL, FUCA1, FUT9, FXYD2, FXYD5, FXYD6, FYB1, FZD3, FZD7, G0S2, GABBR2, GABRB3, GADD45A, GADD45B, GALNT14, GALNT2, GALNT3, GALNT6, GAP43, GAPDH, GAS2L3, GBP2, GDAP1L1, GDF10, GFAP, GGH, GIMAP4, GIMAP7, GINS2, GJA1, GLCCI1, GLRA2, GLRX, GLUL, GMFG, GMNN, GNAI2, GNAO1, GNAS, GNG2, GNG3, GNG4, GOLM1, GPAT3, GPAT4, GPC1, GPM6A, GPM6B, GPNMB, GPR183, GPR34, GPR65, GPR84, GPRC5C, GPRIN3, GPSM2, GPSM3, GRIA2, GRIA4, GRID2, GRIK1, GRIN2A, GRIN2B, GRN, GSE1, GSTA4, GSTP1, GTSE1, GUCY1A1, GVQW3, GYPC, GZMA, H1-0, H1-10, H1-2, H1-3, H1-4, H1-5, H2AC25, H2AX, H2AZ1, H2AZ2, H2BC15, H3-3A, H3-3B, H3C8, H4C3, HAVCR2, HBEGF, HCFC1R1, HCK, HCLS1, HCN1, HCST, HDGF, HEG1, HELLS, HEMK1, HERC5, HERPUD1, HES1, HIF1A, HILPDA, HK1, HK2, HLA-B, HLA-C, HLA-DMA, HLA-DMB, HLA-DPA1, HLA-DPB1, HLA-DQA1, HLA-DQA2, HLA-DQB1, HLA-DRA, HLA-DRB1, HLA-DRB5, HLX, HMCN1, HMGA1, HMGA2, HMGB1, HMGB2, HMGB3, HMGCR, HMGN2, HMGN3, HMMR, HMOX1, HNMT, HNRNPA1, HNRNPAB, HNRNPD, HNRNPUL1, HOXA4, HOXB5, HPCAL1, HPSE, HSD17B11, HSH2D, HSP90AA1, HSP90AB1, HSP90B1, HSPA1A, HSPA1B, HSPA4L, HSPA8, HSPE1, HSPG2, HSPH1, HTRA1, HVCN1, ICAM1, ID1, ID2, ID3, ID4, IDI1, IER3, IFI16, IFI27, IFI30, IFIH1, IFIT2, IFITM1, IFITM10, IFITM2, IFITM3, IFT57, IGF2, IGFBP2, IGFBP3, IGFBP4, IGFBP5, IGFBP7, IGFBPL1, IGSF1, IGSF6, IKBIP, IKZF1, IKZF3, IL10, IL10RA, IL18, IL1B, IL1R1, IL1R2, IL1RAP, IL1RN, IL32, IL33, IL4I1, IL7R, ILF2, IMMP1L, INA, INSIG1, INSM1, INSR, INSRR, IQGAP3, IRF1, IRF8, IRS2, IRX1, IRX2, ISG15, ISG20, ISLR, ITGA1, ITGA10, ITGA4, ITGA5, ITGA6, ITGAM, ITGAX, ITGB1, ITGB2, ITGB8, ITK, ITM2A, ITM2C, ITPR1, JADE1, JAKMIP2, JARID2, JCAD, JPT1, JUN, JUNB, JUND, JUP, KANK1, KCNIP4, KCNJ6, KCNK3, KCNK6, KCNMA1, KCNN3, KCNN4, KCNQ1, KDM7A, KHDRBS1, KIAA0408, KIF11, KIF14, KIF15, KIF18A, KIF1A, KIF20B, KIF21A, KIF21B, KIF23, KIF2C, KIF4A, KIF5A, KIF5B, KIF5C, KIFAP3, KIFC1, KLF2, KLF4, KLF6, KLF7, KLHL23, KLHL6, KLRK1, KNL1, KNSTRN, KPNA2, KYNU, L1CAM, LACC1, LAIR1, LAMA4, LAMB1, LAPTM5, LAT2, LBH, LCK, LCP1, LCP2, LEF1, LEMD1, LGALS1, LGALS3, LGALS9, LHFPL2, LILRA5, LILRB1, LILRB2, LILRB4, LIMS1, LMNA, LMNB1, LMO2, LMO4, LMTK1, LOX, LOXL2, LPAR6, LPCAT2, LPL, LRRC25, LRRC75A, LRRC8C, LRRIQ1, LRRN1, LRRN2, LSAMP, LSM4, LSM5, LSP1, LST1, LTB, LTBP1, LTBP2, LTBP4, LTC4S, LUM, LXN, LY6E, LY6H, LY86, LY96, LYN, LYPD1, LYZ, MAB21L1, MAB21L2, MAD2L1, MAF, MAFB, MAFF, MAGED1, MAL, MAML3, MAN1C1, MAP1B, MAP2, MAP3K1, MAP3K8, MAP4K4, MAP6, MAP7, MAPT, MARCKSL1, MARCO, MARK1, MBD4, MBP, MCEMP1, MCF2L, MCM3, MCM4, MCM6, MDFI, MDGA1, MDK, MECOM, MEGF10, MEGF11, MEIS1, METRN, MEX3A, MFAP2, MFSD1, MGAT1, MGAT4A, MGME1, MGP, MIF, MIS18BP1, MKI67, MLLT11, MMP1, MMP11, MMP13, MMP17, MMP19, MMP2, MMP9, MND1, MNDA, MOXD1, MPEG1, MRC1, MRPL32, MRPL51, MRPS6, MS4A1, MS4A4A, MS4A6A, MS4A7, MSMO1, MSR1, MSX1, MT1E, MT1G, MT1X, MT2A, MT3, MTCL1, MTCL2, MTCL3, MX1, MX2, MXRA5, MYBL1, MYC, MYEF2, MYH9, MYL6B, MYL9, MYLK, MYO10, MYO1B, MYO1F, MYO1G, MYO6, MYOF, MYT1L, MZT1, NACAD, NADK2, NALF1, NAMPT, NAV1, NCALD, NCAM1, NCAN, NCAPD2, NCAPG, NCEH1, NCF1, NCF2, NCF4, NCKAP1L, NCOR2, NDC80, NDRG1, NDUFS2, NDUFS6, NEBL, NEK2, NELL2, NES, NEXMIF, NFAM1, NFATC2, NFIB, NFIX, NFKB1, NFKBIA, NFKBID, NFKBIZ, NGEF, NHLH1, NICOL1, NID1, NINJ1, NKAIN1, NKAIN3, NKD1, NKG7, NLRP3, NMB, NMNAT2, NMU, NNMT, NOD2, NOL3, NOP14, NOS1AP, NOTCH4, NOVA2, NPB, NPC1, NPC2, NPTX1, NPY, NQO1, NR4A1, NR4A2, NR4A3, NRCAM, NREP, NRIP1, NRP1, NRP2, NRXN1, NRXN3, NSG1, NSG2, NT5DC2, NTM, NTRK1, NTRK2, NTRK3, NUCKS1, NUDT1, NUDT4, NUF2, NUPR1, NUSAP1, NXPE3, NXPH4, OBSL1, OCIAD2, ODC1, OGFRL1, OLFM1, OLFM2, OLFML2B, OLR1, ONECUT2, ORAI2, ORC6, OSM, OTOA, OTUD1, OTULINL, P4HA1, PAFAH1B3, PAG1, PAIP1, PALM2AKAP2, PALMD, PAPPA2, PARP1, PARP14, PARVG, PASK, PAX3, PAX6, PBK, PBX1, PBX3, PBXIP1, PCDH12, PCDH9, PCDHGA10, PCLAF, PCLO, PCNA, PCSK1N, PDCD6, PDE10A, PDE4B, PDGFRA, PDK1, PDLIM3, PDLIM4, PDPN, PEBP1, PECAM1, PEG10, PEG3, PELI1, PFKFB3, PFKP, PGF, PGK1, PGM2L1, PHACTR1, PHLDA1, PHLDA2, PID1, PIEZO2, PIK3AP1, PIK3IP1, PIK3R1, PILRA, PIM3, PIMREG, PKIB, PLA2G7, PLAAT3, PLAAT4, PLAC8, PLAT, PLAU, PLAUR, PLBD1, PLCE1, PLCG2, PLCL1, PLEC, PLEK, PLEKHA1, PLEKHG4B, PLEKHO1, PLIN2, PLOD2, PLS3, PLTP, PLXNA2, PLXNC1, PLXND1, PMAIP1, PMEPA1, PNMA2, PODNL1, PODXL, PODXL2, POLD3, POLR1F, POLR2A, POP7, POSTN, POU2F2, POU3F2, POU3F3, PPDPF, PPFIBP1, PPIC, PPIF, PPP1R12B, PPP1R14B, PPP1R15A, PPP1R1A, PPP1R1B, PPP1R9A, PPP4R4, PRAM1, PRC1, PRCP, PRDM1, PRDM6, PRDX2, PRDX4, PRELID1, PRELP, PREX1, PREX2, PRKCB, PRKDC, PRKX, PRLR, PROX1, PRR11, PRRX1, PRSS23, PRSS35, PRUNE2, PRXL2A, PSAP, PSIP1, PSMB9, PSMD7, PTAFR, PTCH1, PTGDS, PTGER2, PTGER4, PTGIS, PTGS2, PTK2B, PTMA, PTN, PTPN14, PTPN22, PTPN6, PTPRC, PTPRE, PTPRJ, PTPRN, PTPRO, PTPRZ1, PTTG1, PXDN, PXK, PXMP2, PYCARD, QKI, RAB11FIP1, RAB13, RAB20, RAB31, RAB3B, RAB3IP, RAB42, RAC2, RACGAP1, RAD21, RAD51AP1, RAI14, RAMP2, RAN, RANBP1, RAPGEF5, RARRES2, RASAL2, RASD1, RASGEF1B, RASGRP1, RASGRP3, RASL10A, RASSF2, RASSF4, RBBP6, RBFOX1, RBFOX3, RBM47, RBP1, RBP7, RCAN2, RCN1, RCN2, RCSD1, RDH10, RDX, REL, RELB, RELN, RERG, RESF1, RETN, RETREG1, RFX3, RFX4, RGCC, RGS1, RGS10, RGS16, RGS2, RHOBTB3, RHOH, RHOU, RILPL2, RIMS2, RIPOR2, RNASE1, RNASE6, RNASET2, RNF144B, RNF157, RNF19A, ROBO2, ROBO4, ROCK2, RORA, RPGR, RPL15, RPL17, RPL18, RPL24, RPL35A, RPL39L, RPL4, RPL5, RPL7, RPL7A, RPL9, RPN2, RPRM, RPS19, RPS2, RPS23, RPS27A, RPS3, RPS4X, RPS5, RPS6KA5, RPSA, RRAD, RRM1, RRM2, RRM2B, RSRP1, RTKN2, RTN1, RTN4, RUNDC3A, RUNX1, RUNX3, RUSC1, S100A10, S100A13, S100A4, S100A6, S100A8, S100A9, S100B, SAMD11, SAMD9, SAMHD1, SAMSN1, SAP30, SASH3, SAT1, SATB1, SBK1, SCD, SCG2, SCG3, SCML4, SCN3B, SCRT2, SCX, SDC3, SDS, SEC11C, SEL1L3, SELL, SEMA5A, SEMA5B, SEMA6B, SEMA6C, SEPTIN11, SERBP1, SERINC5, SERPINA1, SERPINB1, SERPINB2, SERPINB9, SERPINE1, SERPINE2, SERPINH1, SERTAD1, SESN2, SESN3, SEZ6L, SEZ6L2, SFRP1, SFRP2, SFRP4, SFXN5, SGK1, SGO1, SGO2, SH2D2A, SH3BGRL3, SH3BP1, SH3BP5, SH3KBP1, SH3PXD2A, SH3PXD2B, SHC1, SHCBP1, SHISA6, SHTN1, SIGIRR, SIGLEC10, SIGLEC7, SINHCAF, SIPA1L2, SLA, SLA2, SLAMF8, SLAMF9, SLC11A1, SLC15A3, SLC16A10, SLC16A3, SLC16A6, SLC16A9, SLC1A2, SLC1A3, SLC20A1, SLC25A37, SLC29A3, SLC2A1, SLC2A11, SLC2A3, SLC2A5, SLC38A1, SLC3A2, SLC43A2, SLC44A1, SLC4A7, SLC4A8, SLC5A3, SLC6A6, SLC7A11, SLC7A5, SLC7A7, SLC8A1, SLCO2B1, SLFN5, SLPI, SMAD1, SMAD9, SMAP2, SMC1A, SMC2, SMC4, SMCO4, SMIM14, SMIM3, SMS, SNAP25, SNCB, SNRK, SNRPD1, SNRPE, SNX10, SNX9, SOBP, SOCS2, SOCS3, SOD2, SOD3, SORL1, SOX11, SOX2, SOX4, SOX5, SOX6, SOX9, SPARC, SPARCL1, SPATA13, SPC25, SPEF2, SPI1, SPN, SPOCD1, SPOCK1, SPOCK2, SPP1, SPRY1, SPTBN1, SQLE, SQOR, SQSTM1, SREBF2, SRGAP1, SRGAP3, SRGN, SRRM3, SRRM4, SSBP3, SSH1, SSPN, SST, SSTR2, ST14, ST3GAL1, ST8SIA2, ST8SIA3, ST8SIA4, ST8SIA5, STAB1, STAC2, STARD4, STC1, STK32C, STMN1, STMN2, STMN4, STOM, STRBP, STX16, SULF2, SULT1B1, SUMO2, SUSD4, SV2A, SV2B, SVIL, SYK, SYNE2, SYNJ2, SYNM, SYP, SYT1, SYT11, SYT14, SYT4, SYTL2, TACC1, TAF15, TAFA5, TAGAP, TAGLN, TAGLN2, TAGLN3, TAMALIN, TASL, TBCB, TCAF1, TCEAL2, TCEAL6, TCEAL7, TCF4, TCF7, TES, TEX9, TF, TFEC, TFRC, TGFB1, TGFBI, TGFBR1, TGFBR2, TGIF1, TGM2, THBD, THBS1, THBS2, THEMIS2, THSD7A, TIFA, TIMM8A, TIMP1, TIMP3, TIPARP, TIPE1, TK1, TKT, TKTL1, TLE1, TLR1, TLR2, TLR4, TMCC3, TMEFF1, TMEM106C, TMEM132B, TMEM132D, TMEM158, TMEM176A, TMEM176B, TMEM35A, TMEM63A, TMEM97, TMIGD3, TMPO, TMSB15A, TMSB4X, TMX4, TNC, TNF, TNFAIP2, TNFAIP3, TNFAIP8, TNFRSF12A, TNFRSF13C, TNFRSF14, TNFRSF1B, TNFSF13B, TNFSF14, TNPO1, TNRC6C, TOB1, TOMM20, TOP2A, TOX3, TP53I11, TPI1, TPM1, TPM4, TPX2, TRAF3IP3, TRAF4, TRAF5, TREM1, TREM2, TRIB1, TRIM2, TRIM38, TRIM67, TRIM9, TRIO, TROAP, TRPM2, TSC22D3, TSC22D4, TSHZ1, TSPAN18, TSPAN7, TSPAN9, TSPYL2, TSTD1, TTN, TTYH1, TUBA1A, TUBA1B, TUBA1C, TUBA4A, TUBB, TUBB2A, TUBB2B, TUBB3, TUBB4A, TUBB4B, TXNIP, TXNRD1, TYMP, TYMS, TYROBP, UACA, UBC, UBE2C, UBE2QL1, UBE2S, UBE2T, UBTF, UCHL1, UCP2, UGCG, UNC5B, UPP1, UQCRFS1, UQCRH, USP1, USP11, UTRN, VAMP2, VAMP8, VASH2, VAV3, VCAM1, VCAN, VCL, VEGFA, VGF, VIM, VIPR2, VMO1, VNN2, VSIG4, VSIR, VWA1, WAS, WASF1, WEE1, WIF1, WLS, WTAP, WWTR1, XKR4, YBX3, YJEFN3, ZAP70, ZBTB20, ZC3H12A, ZC3HAV1, ZCCHC24, ZDBF2, ZEB1, ZFAND2A, ZFP36, ZFP36L2, ZIC1, ZIC2, ZNF217, ZNF26, ZNF331, ZNF395, ZNF704, ZWINT
Column: EMMM-15-e18199-s009.xlsx-Dataset_EV1-Unnamed_6

Genes (276): A2M, ACTA2, ADGRG1, AEBP1, AHNAK2, AKAP12, ALOX5AP, ANGPT1, APOC1, APOE, ARHGDIB, ARL6IP1, ARPC1B, ASPM, ATF3, BAALC, BCAT1, BGN, BHLHE40, BNC2, BNIP3, BST2, BTG2, C11orf87, C1QTNF3, C1QTNF4, C1orf162, C1orf21, CA12, CA9, CADM3, CAMK2N1, CAPG, CAV1, CD24, CD37, CD55, CD74, CDH11, CDKN2A, CEBPB, CEBPD, CENPF, CHI3L1, CHPF, CKB, CLDN11, CLEC11A, CLEC2B, CNTNAP2, COL11A1, COL14A1, COL1A1, COL1A2, COL22A1, COL3A1, COL5A1, COL5A2, COL6A3, COL8A1, COLGALT2, CRABP1, CRABP2, CRH, CRYAB, CTSB, CTSD, CTSH, CTSL, CTSS, CXCL1, CXCL2, CXCL3, CXCL5, CXCL8, CXCR4, CYBA, CYP1B1, DBI, DDIT3, DKK3, DLK1, DNAJA4, DNAJB1, DNAJC17, DOK5, DUSP1, EMILIN1, EMILIN2, EPB41L3, ETS2, EZR, FAM107B, FAM181B, FAM184B, FAM89A, FBXO2, FCER1G, FCGR2A, FCGRT, FMNL3, FN1, FNDC1, FOS, FOSL2, FRMD6, FTL, FXYD5, FXYD6, FZD7, GABBR2, GAP43, GAPDH, GFAP, GJA1, GLUL, GMFG, GOLM1, GPM6B, GPNMB, GRN, GSG1L, H1-4, HBB, HBEGF, HERPUD1, HES1, HIF1A, HLA-DRA, HLA-DRB1, HMGB2, HMOX1, HSPA1A, HSPA1B, HTRA1, ID4, IDI1, IER3, IFI30, IFITM3, IGFBP2, IGFBP7, IL1RN, INSIG1, JAKMIP2, KLF6, KLF9, LAMA4, LAPTM5, LDLR, LEF1, LEMD1, LGALS3, LHFPL2, LIMS1, LRRC32, LSP1, LTBP2, LUM, LYZ, MAFB, MAFF, MARCKSL1, MDFI, MEGF10, MEST, MGAT1, MMP13, MMP2, MMP9, MSX2, MYL9, MYO1B, NADK2, NCEH1, NCF2, NES, NFIL3, NFKBIA, NFKBIZ, NID1, NMB, NNMT, NOS1AP, NPB, NQO1, NR4A1, NR4A2, NR4A3, NSG1, NTRK1, OBSL1, OCIAD2, OGFRL1, OLFML2B, P4HA1, PAPPA2, PBX3, PBXIP1, PDGFRA, PGK1, PIM3, PLAAT4, PLAUR, PLCG2, PLEK, PLIN2, PODNL1, POSTN, PPIF, PPP1R15A, PRELP, PRLR, PRSS23, PTGDS, PTN, PTPRZ1, PTTG1, PYCARD, RANBP3L, RCAN2, REL, RHOBTB3, RNASET2, RPS2, S100A10, S100A13, S100A4, S100A9, S100B, SEMA3E, SERPINE2, SFRP4, SGK1, SH3BGRL3, SIPA1L2, SLC11A1, SLC2A3, SOD2, SOD3, SOX2, SPARC, SPARCL1, SPI1, SPP1, SPRY1, SRGN, ST8SIA5, SVIL, TAGLN, TEX9, TFRC, TGM2, THBS1, TIMP3, TIPARP, TMSB4X, TNFAIP3, TPD52L1, TPM1, TRIB1, TRIM9, TSC22D3, TSPAN9, TTYH1, TUBB2B, TXNIP, TYMP, UNC5B, VAMP8, VCAM1, VWA1, WIF1, WLS, ZFP36, ZNF331
Column: EMMM-15-e18199-s006.xlsx-Dataset_EV2-Unnamed_6

Genes (195): AIPL1, APOC1, APOC2, APOE, ARL4D, ARPC1B, ATP1B1, ATP5F1E, ATP5ME, ATXN7, B2M, BTG1, CABP5, CADM1, CADPS, CALM1, CAMK2N1, CCDC181, CCL3, CD63, CD74, CD81, CENPF, CHCHD2, CHI3L1, CLTB, CLU, CNGA1, CNGB1, COL4A1, COL4A2, COX17, COX6C, COX7C, CST3, CSTB, CTSB, CTSD, CTSL, CTSS, CTSZ, CYBA, DACH1, DBI, EEF1A1, EEF1B2, EIF1, FN1, FTH1, FTL, GABARAPL2, GAPDH, GNAT1, GNB3, GNGT1, GPNMB, GPR160, GPX4, GYG1, H3-3B, HES6, HLA-B, HLA-C, HLA-DRA, HLA-DRB1, HMGN2, HSPA1A, HSPH1, IFITM3, IGSF6, IMPG2, IQGAP2, KCNH6, KIF5C, LAPTM4B, LGALS1, LYPD2, MAP1B, MARCKSL1, MATK, MIF, MT3, MYL12A, MYL6, MYT1L, NACA, NCOR2, NDUFA1, NDUFC2, NEFM, NME1, NME2, NOVA1, NPC2, NR3C1, NRL, OSBPL1A, OST4, PALMD, PDC, PFN1, PHLDA1, PIK3R1, PLCG2, PLEKHB1, PRCD, PRDX2, PRELID1, PRL, PRPH2, PRUNE2, PSIP1, PTPN13, PTPRZ1, RAC1, RAX2, RCVRN, REEP6, RELN, ROM1, RP1, RPL18, RPL19, RPL21, RPL22, RPL26, RPL29, RPL3, RPL30, RPL32, RPL34, RPL36A, RPL36AL, RPL37A, RPL39, RPL41, RPL6, RPL7A, RPL8, RPLP1, RPLP2, RPS12, RPS13, RPS15, RPS18, RPS19, RPS23, RPS24, RPS26, RPS27, RPS27A, RPS28, RPS29, RPS3, RPS3A, RPS4X, RPS8, RPS9, S100A6, S100B, SAG, SAMD11, SAT1, SELENOK, SEPTIN4, SERF2, SGK1, SLC5A3, SNAP25, SP9, SPP1, SRP14, SST, SUMO2, TAFA4, TBR1, THY1, TIMP1, TMA7, TMEM176B, TMSB10, TMSB4X, TPT1, TTN, TUBA1B, TULP1, UNC119, UQCR10, UQCR11, UQCRB, UQCRH, VCAN, VIM, WSB1, YBX1
Column: EMMM-15-e18199-s006.xlsx-Dataset_EV2-Unnamed_15

Paper: PMC10701620
